Paper: PMC3350767
Source: Rummagene, which extracts columns of genes from supplementary tables. Genes are given as human symbols even where the study used another organism, and not in the table's order.

Column: 10519_2011_Article_9522.nxml--Unnamed_0
Caption: were standardized to have variances equal to 4 to facilitate parameter estimation. See Table **5**  MZ (below the diagonal) and DZ twin correlations for the twin 1 and 2 samplesMT1OA1AR1NS1MT2OA2AR2NS2
Genes (5): CACNA1F GPR143 LZTR1 PTPN11 TCF20
